Paper: PMC4619711
Gene lists read by software from the paper's tables and supplementary files (Rummagene). Names were converted to human gene symbols, whatever the organism studied; row order is not kept.

Column: pone.0141105.s005.xls-table1-Gene
Caption: **S3 Table**  Summary table of the results for Watson’s genome analyzed by Virtual Pharmacist.A total of 65 variants were predicted to have a genetic impact for drug response, and 33 of them were predicted to have a genetic impact for FDA-approved drug labels.(XLS)  Click here for additional data file
Genes (59): CYP2C9, CYP1A2, ANKK1, LTC4S, RGS4, DSCAM, ADRB1, SLIT1, XRCC4, GBP6, REN, LTA4H, GGH, NOS3, NUBPL, TP53, PRSS53, BDKRB2, UGT2B7, DPYD, KIF6, ALOX5, IL1B, TCF7L2, MTRR, SLC19A1, STX4, SLCO1B3, LPIN1, KCNJ6, ESR2, CYP2C19, SERPINE1, DRD3, PPARD, ADM, HTR2A, ATIC, ARVCF, HTR1A, UGT1A1, ABCC1, IMPDH1, GSTP1, EPHX1, CACNG2, LEP, COMT, IFNL3, ERCC1, ERCC2, ABCC2, FPGS, OPRM1, CELF4, CYP2B6, CHST3, DTNBP1, POLR1G

Column: pone.0141105.s005.xls-table2-Gene
Genes (31): CYP2C9, PPARD, KCNJ6, OPRM1, LTA4H, CYP2B6, IMPDH1, LTC4S, ADRB1, SLIT1, CELF4, CYP1A2, ABCC1, ATIC, GBP6, DPYD, EPHX1, GGH, TCF7L2, ANKK1, ABCC2, TP53, ARVCF, ERCC1, DSCAM, COMT, SLCO1B3, DRD3, REN, POLR1G, CYP2C19

Column: pone.0141105.s002.docx-0-Gene
Caption: **S2 File**  Supporting information.It includes the detailed description of method for high-throughput data analysis and the strategy for handling SNPs in overlapping genes.(DOCX)  Click here for additional data file
Genes (10): ERCC1, POLR1G, CHRNA3, ARVCF, CLCN6, UGT1A1, COMT, CHRNA5, MTHFR, UGT1A6
